Paper: PMC9297641 (part 61 of 92)
Source: Rummagene, which extracts columns of genes from supplementary tables. Genes are given as human symbols even where the study used another organism, and not in the table's order.

Column: 12920_2022_1306_MOESM3_ESM.xlsx-GO_gene_sets_used_in_the_GSEA-Unnamed_161
Caption: Additional file 3. GO and KEGG gene sets used in the GSEA
Genes (814): TTR, ALMS1, IMPG2, TBC1D14, HSPA1A, UBE3B, TASP1, PLD1, MAPRE2, HHEX, ABCA4, EPS15L1, KLRD1, FHL1, MYD88, MDK, CBFB, RPSA, ITGA2B, FEZ1, SLC25A1, HSD17B4, NCK1, LAMB2, CRB1, KRT9, HLA-DRB4, SYTL2, SLC4A11, B4GALT1, CALM1, USP15, TP53, PDGFRA, SIX4, ATP1A3, SLC12A5, ERCC6, APTX, PRKAR1A, PEX14, SEMA3E, OPRD1, HMGA2, VPS11, AQP1, IGFBP3, ITPR1, MYO10, PDCD1, FOXE3, SMPD3, SPSB1, RAB5C, TRAF2, MIF, DARS2, ALDH3A2, MED25, FBXO11, LDB1, APP, SESTD1, LEF1, STAT2, PEX19, DPAGT1, SERPINF1, JUP, DLD, CD4, MAD2L1BP, GJB3, SDC2, MAML2, LRP1, SERPINI1, C5AR1, TNFRSF10A, IL21, AQP2, PFN1, CYCS, ELN, DCX, HLA-DRA, ATP6V1A, WFS1, HMOX2, TMEM63A, OR13G1, MKS1, SLC10A7, MOXD1, LEPR, PRDM9, CCDC22, H6PD, RCC2, TCTA, KIT, PLCB3, ACTA2, SLC6A1, DDA1, CAD, SCN5A, GNRH1, KCNMB4, SCN9A, CDC50A, RTEL1, SPTAN1, VPS33A, DPM3, XRCC4, HMBS, LGALS3, ACADS, RPL10, PIGO, B3GALT1, BMP7, PDGFD, HLA-G, DAG1, NUP153, USP44, BNC1, SERPINE1, SNCA, HIRA, NONO, HBB, PRKCH, PEX1, SPAG9, GSTK1, PIK3CB, PPIA, MRPS34, ZNF703, LGR6, RPS27L, PYGO2, LTBP4, HPS3, TREM2, PIK3R2, SLC35A5, RAP2B, BCKDHB, SMOC1, NF2, IDH3A, MYO5B, CNKSR2, GLI3, OR2A2, MRPS16, TSPAN7, STK24, TIAM1, TSPAN6, PTN, GTF2E2, TNFSF14, MMP9, ATAD1, PRKCI, UBE2Q1, STS, ATG16L1, CNOT2, CAPZA2, PRNP, GNA11, SLC11A1, HIVEP2, ATP2B4, PMM2, SLC9A3, GABRD, PDK2, APC, ANG, DNAJC6, LATS1, TRIP11, LZTR1, FGFR3, PARP6, SCNN1G, CANT1, SCN1B, GLRA1, PKD1L1, TFAP2A, MYH3, GRSF1, RAD21, SEMA5A, ATXN2, RPL5, SDC1, INPP5E, PTK2, CTBP1, HDAC4, MAPT, MNDA, PAK1, SEH1L, OR2A1, NKTR, CAV1, RERE, HERPUD2, ZNF655, GALT, PORCN, ATG3, ITGA4, C4BPA, S100A12, BUB1, SRF, PSMD12, GRIP2, PRKAR2B, CCL2, KRTAP20-2, RPS28, CDKN1B, RPL15, CRB2, COG5, ACSS2, PPME1, ONECUT1, HRAS, FUS, MAPK1, GOSR1, DPF2, HBG1, CFD, EXTL3, S100A10, CAMK4, RMI1, PSMB4, MYB, KLF5, HSD17B3, CLOCK, PKLR, SNAP23, NDST4, HLA-DPA1, MAD2L2, MARK4, NXF2, IRF6, SGPL1, SPCS2, VPS35, NUB1, INHBB, JUNB, ACTR8, BCL10, MDH2, PPARG, ZFYVE26, EXOSC8, ARHGEF2, TBK1, FLNA, EIF2B2, TERF1, OR4F3, USP4, PDXP, TF, SLC9A4, C1S, WDR18, TNFRSF10B, STEAP3, CDK5R1, SGCG, DDX21, SH2B1, HINT1, ATAD3A, PUS3, ANLN, SDHB, LIPE, FANCE, SUV39H2, SMARCC2, ATXN3, ERCC2, LPA, GP1BA, PTPN2, TMED9, UCN, GMNN, HERC1, ZBTB20, PLA2G12A, SMAD4, AAAS, UQCRC2, SMYD2, NR1H4, RBL1, TNFSF4, KCNJ13, LYN, SPANXB1, RBM22, FIS1, DYNLL1, RELA, FANCB, DCPS, HOOK1, PIGV, RHEB, PDGFB, COX8A, EDA, BECN1, SMAD7, NF1, OXSR1, IL7R, CRX, BOK, ITGAV, KCNQ1, ISL1, MARVELD3, GHSR, VPS53, ZNF16, ARSB, MMRN2, RIPK1, NUMA1, CUL7, TAF11, GDI1, AXL, NAGS, RAD18, MLH1, RGN, ROM1, CNOT7, ZDHHC12, SLC29A3, THG1L, PML, HESX1, ZDHHC9, RPS27, GDNF, MTHFR, ITK, MYO7A, SRC, PDGFA, ZNF20, PPP2R5B, WT1, LDLR, LRRK1, SERPING1, NIN, KRAS, SLC9A7, DCHS1, ABCC1, TBX19, ANK3, IFT140, ZNF41, WIPI2, LIME1, CCBE1, CXCL3, MEIS1, SLC22A5, FXR2, CNOT3, PIGA, CARD11, TERT, TMCO1, FLNB, VPS18, CCL3L1, SPOCK2, CHST1, GTF2H5, SLC8A1, NPHP4, RPS19, KIF13A, STC1, JAK3, RASGRP2, NEUROD6, C5, OXCT1, WWOX, FLI1, CASP2, ATP2A1, VNN1, ATP6V1E2, GNE, SMAD2, CCAR1, ADIPOR1, PTGER1, KLK7, NSUN2, CD14, GPC1, ST3GAL2, IVNS1ABP, CCND2, BRD7, CACNG8, SLC25A24, POLR1A, RNF39, PHGDH, PPP3R1, SBDS, TRRAP, FBXO5, PIPOX, PSMB7, FCHSD2, CPT1C, HK1, SLC2A1, SUZ12, IRF2BP2, FOS, YWHAH, P2RX3, HPS4, TPR, NME1, NCAPG2, F13A1, NMD3, FGF17, ARNT, STAR, CCNB1, SKIC8, SERPINB6, PTEN, RDH11, FTL, GYG1, IRF8, PTDSS1, CDKN2C, EHMT1, ITGB4, STAG1, OR5V1, SYK, IL1RAPL1, NCF4, CRTAP, KIAA0319, CDT1, RHOG, BTK, TIA1, TWSG1, ACTB, RHOA, GPC4, HEMK2, IL1B, NUDT1, ACTG2, TPM3, SNAP25, TRPC5, USP9X, VPS37C, SREBF1, LIPK, SLC43A1, RXRA, KCNQ2, HTR2C, IL19, COQ5, HYLS1, MAP4K4, NPM1, LSG1, KCNH2, STXBP1, TNF, CDK10, KRTAP9-4, ABCD1, OR4C12, TGFB3, PAK3, PIGY, DNAJC1, KCNK9, ANAPC2, PLXNA3, LAMA2, ERCC4, HSPB1, GABRA5, LMNB1, SLC2A8, CLIC2, PALS1, TMPRSS4, KALRN, PSMD6, GHRL, BANF1, SLC12A8, SLC4A1, RDX, CHN1, HAVCR2, ELMO1, MAOB, IGF1, NEDD9, FKRP, RPS3, HPS1, MMP19, ULK2, TMEM14C, TICAM1, SNTA1, RTN4, HLA-B, SLC25A31, THAP9, RBM11, MAN2B1, SRPK2, ZDHHC21, SLC9A6, JAG2, F2RL3, RYR1, MFNG, LAMA1, PSMD8, ACSL4, C1QBP, CALR, SLC22A6, PLCG1, CDC42, UBA52, SREBF2, LFNG, GRIN2B, PSMD9, RASA2, VHL, SLC9A1, TPM1, SLC35E3, L1CAM, HCFC1, SART3, BACH2, NDUFS7, WNK3, APLN, CWF19L1, CTNNB1, ARHGEF1, MCCC2, PDE6A, MAP3K7, RPS6KB1, DALRD3, ZFAND1, PTGDR, LGMN, SLC17A7, PTPRC, ISG15, SERPINE2, SLC38A1, CRELD1, SGTA, INS, GBF1, IGFBP7, TG, PRKAG1, ANPEP, HHIP, MRPL14, NKD1, CAMK2B, TGFBR2, PIK3R3, SMURF1, OPRM1, MYL2, LIPT1, KCNIP3, CDK5RAP2, POR, ENPP3, SLC16A2, CNBP, PDXK, PROKR2, MBTPS2, ADIPOQ, CDH23, SLC5A6, ITGB1, LTV1, RAPSN, CARD9, RRAS, SNRPB, DVL1, ATR, ICAM1, GEMIN4, PPP2R5D, TLR4, NDP, ITGA7, PTPRK, CASP10, TBC1D10C, TOMM20, HLA-F, UBE2E2, MIDN, CCL21, POLB, PEX13, GRIK5, MAP2K2, RBPMS2, ZNF639, CD44, SEMA4A, APAF1, SEC24C, ULK1, MAGEL2, ARF1, SDCCAG8, IL6, DYRK1A, PTRH2, PDE6D, PLA2G3, BBS9, SLC2A4, CRKL, GTF2IRD1, MCM3AP, MRPL45, MIA3, SETX, TFR2, UVRAG, SCN4B, RASGRF1, IRS2, SCD5, B4GALT7, SLC33A1, AURKA, MED12, RPL37, RSPRY1, ATP2A2, SMARCD1, CBL, NTRK2, PSMA5, NDN, PIGT, CCL19, PLOD1, PRKAB2, GOLPH3L, NME2, GMFG, GSK3A, MAP3K5, RAI1, MFAP5, GDF3, INCENP, SIAH2, PER1, DGCR2, RIT1, RNASE3, HDAC1, NAB2, PIGN, TFAM, CPEB4, IL4R, ITPR3, SPTBN5, VPS33B, GRIN2A, CHMP6, PRKACA, RYR2, SDHA, RSRC1, RAB13, TMTC3, SPRED3, TRAF3, IGFBP1, HCLS1, PEPD, MX1, BAD, HTR7, PYCR1, CD1C, OR2T2, STX1A, RAB3GAP1, NRP1, PDSS1, HLA-DQB2, DGKE, BMP6, PTPRJ, KIF5B, ARG2, DOCK10, TSEN54, NOG, HEG1, NHS, LSR, ADAMTS1, RAF1, PTPN7, TNFRSF4, PPOX, PSAT1, EZH2, SLC39A13, KCNJ10, ARX, ACHE, TAF13, HMGCL, DHX37, GNAS, FANCG, DMPK, OR52N1, TIFAB, ENPP1, ALPL, RUNX2, UNC93B1, SOS1, ZNF304, TPD52L1, ASH1L, NTNG2, SLC37A4, HSP90AA1, WHR1, SMO, PIK3CA, WDR35, RBM10, ATP1B3, PSMD5, SCN7A, PHF2, CCR2, PGM3

Column: 12920_2022_1306_MOESM3_ESM.xlsx-GO_gene_sets_used_in_the_GSEA-Unnamed_162
Caption: Additional file 3. GO and KEGG gene sets used in the GSEA
Genes (814): HSPA1A, KCND3, ID2, SPOCD1, STOML2, PDK4, TNF, CD96, MEIS2, OXTR, NQO2, RPL18, CAPZB, UGP2, ARHGAP1, CCNB1, FAT4, C2, FANCG, HPD, LMOD3, RYR1, PTGER4, SIGLEC5, ZNF148, CNOT12, MRPS18B, TPCN1, FXYD2, EIF2B5, POPDC1, AXIN1, TERF2, CHRNA10, ITGB1BP1, EXOC4, PRKAA1, RAB9B, SUZ12, NSD1, INSM1, ITGA1, NCF4, SNAP25, PDCL3, PTP4A2, TIMP2, HUWE1, KLHL15, SNX19, FRMPD4, CSAD, EFEMP2, RNF31, IL15, EXOSC3, GNE, ACTR5, PSAP, SOX4, PACS1, MICAL1, EMG1, PLAGL1, SH3BP5L, KIF11, NLGN3, LTB, WDR26, PDCD5, HSD17B4, ATP7B, ETFB, DLAT, CACNA1H, KIT, C4BPB, GRIN2B, NIT2, SGTA, ZC3H12A, CACNG8, GZMA, SLC11A1, TNC, BCL2, MORF4L2, PDSS1, RYR3, INSR, SLC9A7, PLCXD1, RPS28, PDGFB, RENBP, PICALM, CD1D, MYL2, AFTPH, ANAPC1, USP28, MUS81, RPL5, SNRPD3, ATP1A1, SEMA4A, FEM1C, YTHDF2, HFE, PRDM14, LHX5, GATA1, PRKAR1A, HLA-DRB5, LTBP4, LACRT, CD177, PLAA, SLC39A8, MYF5, TBCD, IPPK, LYZ, TUBB2A, WIPI1, GSTP1, HBB, PTX3, RAB1A, PCM1, SAA1, NRBP2, OR4F5, SET, TTN, PTPN11, G6PC2, SRD5A1, ZBTB11, RTN4RL2, JAK2, NR1H4, BBS1, MFAP5, MCOLN3, CXCL10, PTPRJ, PIGY, ABCC1, PTPN22, ME2, LIMK1, NDUFS1, POR, RREB1, ATP6V1B1, IL6, MLH1, MYCT1, CMTM6, MFN2, IGFBP5, UNC93B1, STXBP1, SRCAP, GLI3, EHMT1, TRMT5, PEX11B, EVC2, CEP57, IL6ST, PAF1, DDX54, LMAN2L, CEACAM1, PLCB3, FHL1, UBB, PFN1, MAPK3, POLR1B, SLC4A1, ZC3H11A, ACE2, HPX, LAG3, CHKB, HPS4, CCL23, AGTR2, MDH1, PIK3CD, CYP19A1, CDC42, ASCL2, SREBF2, GTF3C1, CLOCK, SNRPN, PQBP1, SMAD3, RNF8, ITGAV, SLC12A2, DGKZ, GLRA1, NUP133, LIPA, STAT1, MID1, TFRC, ATN1, SPOP, EXT1, MAD2L2, PRMT7, OPA1, DNAJC5, TASP1, TNFRSF13B, MYH4, MSR1, NEB, TFAM, WDR1, CRNN, PLA2G2A, CAV3, ANGPT1, TRIP13, SASS6, OR2B2, MEGF10, HCFC1, TGFBR2, PREPL, MRPS35, SATB2, ITGA3, RAP1GDS1, MBD3, MED25, ANTXR2, MMP14, STAG1, ADA, OPRD1, BAD, TNFAIP3, TUBG1, CORO1B, TNFSF14, MYCN, CD209, APP, PEX14, ASNS, WARS2, KCNQ3, DDOST, NPPA, KCNA1, ESPL1, NPY2R, CSPP1, PTPN2, RNASE4, POLR3A, G6PC3, PPP2R5D, SLC22A13, SYK, SOX13, COX4I1, DGAT2, KRTAP21-1, GTPBP1, NFE2L2, HLA-DRA, PRKRIP1, PSMD7, SUMO1, SLC26A2, SRF, CXCL9, STOX1, ERCC4, TRPV4, HAS3, TNFSF8, PLCE1, LIAS, MOV10, SHH, WNT1, ATP7A, CREBBP, GPC3, XPR1, SLK, OAZ3, KIF3C, BIRC6, RB1, DNAH17, NDUFA13, HAP1, AKR1C3, FRG1, GP1BB, GNAO1, ITSN1, RTN4R, ARHGAP4, TWIST1, ADAM17, ERCC2, NUF2, THBS1, SERPINF1, ITPR3, UCN, ZNF408, ACTG2, NEK9, WDR19, PSEN1, UBE3A, SCN5A, CABP4, SMPD3, CCR2, USP1, PKD1, ABCD1, NME2, ATP1A4, GLO1, GBA1, MEF2C, EEF2K, CDC6, LTA4H, KCNJ14, MYOC, SPTB, CHD7, KRTAP27-1, UBE2V2, LAMA3, BCKDHB, FANCC, SLBP, SUCNR1, ANGPT2, VPS53, JAK1, STIM1, PIM1, DECR2, PARK7, RCE1, SFRP1, SH2B1, CBX8, PEX3, TRNT1, ACAD8, GFM2, BKGD, CFLAR, TCP1, CEP63, EIF4ENIF1, SMARCA2, KCNAB2, TNFRSF10A, WNT10B, MX2, PTAFR, PRKACA, ATP6V0A2, BST2, TRPM4, KDELR2, LMNA, ELN, DPM1, ITGB1, OR4D1, GRHL1, ARF1, SLC9A1, KIAA0319L, NCK1, CDKN2A, CPEB4, RPL35A, MYC, ALDH6A1, PDE1B, SAR1A, FXR1, HIRA, NRAS, ALG2, PDGFRB, FANCF, ABCC11, FLNA, PTEN, DST, NRIP3, MPV17, TRIM11, MBNL3, IFT88, KRAS, FLNB, ITPR2, RAB18, ERLIN2, BTK, ITGA5, PSMD9, MRPS26, SCT, RPS24, DPF2, TOR3A, MAP3K1, BRCA2, NRBP1, NR1I2, CCT3, VAPA, ITGB4, COG4, PRCP, ADAMTS10, IL1RAPL1, SLC6A6, BCORL1, LETM1, NDUFB11, INSIG2, FOXH1, PIK3CA, TNFSF9, CYFIP2, TMTC3, IAPP, PRDX2, DHH, BECN1, RPS10, ERCC8, PDE6D, RPL35, KCNQ1, GAD1, GREM1, COL4A2, KPNA1, PRKCI, HCN1, OR5K2, TREM2, RPS21, RBM20, EHD4, RECQL5, STK24, MGST1, SRY, SLC25A35, PCSK5, APC, SRI, LRPPRC, SYT3, PRKCD, RAD21, VAMP8, HLA-G, LMBRD1, MRAP, USP47, PGAM1, ARHGAP18, IL1RN, PPP1R12A, TP53BP1, ADIPOR2, HSPA1B, KIF7, ITGA2, KIF25, OR8D1, COL11A2, AGPAT2, BRSK2, MAP2K3, CRX, KIAA0319, RIMS3, NSUN2, DPM2, BRD7, ATP6AP2, GATAD2B, BUB3, PNN, BTRC, SOS2, ANTXR1, SIPA1L2, ARNT, COMMD9, HLA-DRB1, TRIM34, SEMA3E, ACVR2A, ZBTB25, RRAS, UQCRC2, KLF10, NDN, SUPT3H, CKAP5, FANCL, PDK3, PIK3C2A, GDF9, CDC50A, SPTBN1, TSEN54, SURF1, IRF8, NOTCH1, TCL1B, OPA3, MMAA, ITK, GABRD, TRAF3, BANP, DNAJC3, GLA, OR2B3, PARD6A, SLC18A2, MTMR14, LEPR, ELOVL7, RAC1, AP1S2, ACACA, BCL9, CFL2, RGPD1, MTHFR, KIFC3, CACNA2D2, PRDM9, DNM2, STEEP1, CAMK1D, SLC35A2, APAF1, ST3GAL4, HTRA2, RPS25, CIC, PIN1, ATP6V0D1, PFN2, POLR1D, NANOS2, RBX1, PPP1R9A, CD34, SFMBT1, SPHK1, GRIN1, CD47, TGFB1, ADAR, ANXA6, FKBP6, PIGT, TBP, FASLG, NTRK3, SOS1, NUP188, SNCA, OR1J1, NLN, DCUN1D5, ARL6IP4, WWOX, CCL4, VPS33A, WDR35, PLSCR3, CCL2, IRS2, DNAI2, KRTAP4-3, DDX55, HYLS1, CHST11, PDGFD, USP27X, PPP2R1A, NID1, PTPRM, PAK1, SMPD1, RHOB, EPM2AIP1, INS, TGFB3, MAP1LC3A, STEAP3, PLVAP, DIAPH2, CAMK2G, TK2, UBA52, SNX16, PIGN, RELB, ZNF703, LGR5, SLC25A24, PLP1, CXCL12, ASAH2, CDC20, PDPK1, GCDH, RNF185, TERT, TMEM38B, PSMB8, SLC30A2, PEPD, DND1, TRMT1, POU4F1, PIK3R1, SORL1, TRAPPC4, TOPORS, EIF2B1, VPS35, PTPRC, ATP6V1A, ECM1, PRTN3, SMARCB1, CEP290, CD59, INSIG1, CDC73, PSMD10, SMAD4, CEACAM6, SPTA1, ITPA, PTPRK, HLA-DPB1, P2RX4, TNFSF18, ARG1, SCN9A, ITCH, BAZ1B, NME3, NDUFA10, MACF1, DPM3, PLN, IMMP2L, NPM1, PSAT1, SLC29A3, RPGR, HOXC13, KRT6A, SSBP1, ITPKA, DISP1, OTX2, DYNC1LI1, IL21, B3GALNT2, ANKRD11, PPP1R14D, ISG15, EXOC1, ODAD4, ARRB2, COASY, SLC16A2, SIX4, PLXND1, RBM15, MKKS, CYP26B1, LPIN1, RPS27A, SLC4A7, CCL21, FGF9, PRKCA, COG8, MAGEL2, INVS, TBX18, ITGB2, MAPT, BCL2L1, FZD2, MYBPC3, RFC2, ACADSB, WDFY3, PSMA6, SH2D1A, C5AR1, MAP1B, GPR35, TCF4, IL1R2, TFAP2A, C12orf57, PLEKHJ1, OR1D2, GSK3B, SOX10, CAPN2, TMEM33, KIF5A, VDR, GALT, TPI1, FOXF1, SDHA, RPL37A, BBS4, PRKCQ, SLC19A1, PTPN12, BMF, SI, AJAP1, NDE1, TNPO3, VPS26A, EOMES, HEG1, C1QBP, MYH9, BRCA1, CCBE1, DARS2, TRAF7, CACNA1D, SLC25A4, PBK, PPP5C, CASP3, DNAJC11, FBXO11, IGFBP2, LRP6, NOL3, GDNF, ABHD5, THUMPD1, USP9X, PAK2, SS18L2, KLC2, LAMA2, PTGER1, NHERF4, RXRB, RNF43, LEP, CTR9, KLHL9, GAB2, SLC27A1, PLAG1, OFD1, CTSC, KDR, LTBP3, CHST3, ZNF41, ZSWIM6, SCARB1, UQCRFS1, CDK4, ZNF568, SDC1, MICAL2, NUP107, LEMD3

Column: 12920_2022_1306_MOESM3_ESM.xlsx-GO_gene_sets_used_in_the_GSEA-Unnamed_163
Caption: Additional file 3. GO and KEGG gene sets used in the GSEA
Genes (820): RPL15, RPS19, CHD7, PHOX2B, RFC2, MAPK7, CSTA, SMARCC1, TNFRSF1B, TGFBR1, HK1, NUSAP1, HECW2, PLCE1, BCAS3, IFT80, PHF14, NEFH, PRKACA, TAF13, GHSR, TIMM22, NUDT15, TRRAP, DAG1, MAX, LY6G5B, ACTA2, WDR26, GUCY2D, SOX15, ERCC3, CTH, CALM1, PDE6D, UBE2B, TOPORS, MPV17, PYCARD, SLC25A42, SLC5A6, GTF2H5, MID2, TAX1BP3, SEMG1, PVR, SAR1B, NDUFA12, LY9, ACBD5, THOC5, PRNP, PRKAG1, RXRG, RIT1, PLA2G4A, ANKRD11, NANOS1, SOCS5, SECISBP2, POGZ, IGFBP4, SPTA1, CANX, OR8D2, ERCC4, ZNF141, CCL25, MGAM, NDN, GLS, LEP, S100A8, SIX3, TARBP2, C3, GPRASP3, VAMP4, WDR4, MDC1, TFAP4, TCF12, ELP4, MYOD1, ADK, RBM10, ST14, TBX18, GP6, SPAG1, TACR3, CD58, KLRC4, MRPL43, NONO, TPM2, CRLF1, STAG2, NDE1, ZNF462, BAZ1B, MYH11, TFAM, ALG8, RRM2B, ELN, SLC22A11, PAF1, ARF6, GBA1, TIMELESS, TMEM127, BAK1, FANCL, ARG2, MRPL49, TWIST2, TLR4, TGFB3, CD3D, RNPC3, NF2, RNF5, NOTCH2, SOAT2, ZNF41, UHRF1, OR2T1, MR1, ATM, RB1, CLSTN2, COX4I1, WNT2, DPM2, NTRK1, NDUFA1, ANKFY1, TNNT3, OR10C1, PRKG1, FGFRL1, SCP2, GOT2, CASP8, VDAC1, ARHGAP1, KIF3B, IL1RAPL1, IFT54, TIPE3, TSPAN7, EPB41L1, FOXC2, STXBP1, PPFIA3, MAP4K3, PRKCI, RPS27, PCDH19, ITGB1BP1, MYF6, CHN1, NBL1, NME4, STK11, SSH1, MRPS24, NPR1, TPM3, APC, NFKB1, PSPH, LTF, IDH3A, SETMAR, SLC4A8, IL10, MAD1L1, ROPN1L, RAN, TRAF1, ATR, ARF3, ATP6V1F, SLC6A4, PRKCE, INSR, CHRNA3, GRIN2A, REV3L, CCNB1, PECAM1, POLE3, TEC, CCL5, FBN1, SELL, UBE2J1, ACVR1, CD28, SPOP, PAFAH1B1, KCNK9, HEXB, OSGEP, PIGY, EAF2, ROCK2, MAN2B1, IFITM5, PIK3R3, MSH2, PIK3CG, PIN1, EIF2AK4, PSMB9, CHD4, ACE2, TRIAP1, MNAT1, ARHGEF18, DUSP16, PIP5K1A, IL18, PIK3R1, MAGOH, SYTL2, ITGA3, FOXK2, PSMB5, PSMB8, LMNA, USP7, ATP2A3, KIF14, SMAD3, SYT7, EOMES, EXOSC8, IL7, RNASEH2A, CFLAR, CLCN7, ASAH2, PHGDH, FLII, CASP8AP2, MSN, FBXO11, DMXL2, KCND1, PDE2A, CD55, FAS, USP9X, MAS1, AQP1, TRIO, ZNF69, ADAR, PTGER2, SPRY4, GNA11, CDKN1C, OR2A42, SPI1, TBCD, ARF1, MDH2, PSMA7, WWOX, GPC1, CLPB, CAB39, ARHGEF11, CEP290, SEMA4A, SPTBN1, BRCA1, ITPR3, KRAS, WT1, FANCB, MAD2L2, CCDC62, B3GALT6, TRIP12, CYP27A1, SDCCAG8, EXOSC9, PSMD6, ASTE1, ARPC5L, ALOXE3, ITGB1, SEC24D, RSRC1, LNPEP, PXN, IKBKG, BCL2A1, DNMT3A, NTRK2, PDHA1, COL9A3, IGLL1, APP, BRSK1, MASP1, ARL2, TRPC5, RPS6KA3, RYR1, PDK3, HIC1, CLCN4, CD80, CNTNAP2, FOXRED1, CTLA4, PDGFB, IL6, VAV1, SLC2A1, MIPEP, EHD4, TNFAIP3, HACE1, SLC25A24, CDKN2A, TIA1, PLK1, MTX2, ARID1A, UQCRH, RNF34, MAPK8IP3, TERT, GPAM, MAP2K5, ICAM1, PPP3CA, KRTAP3-3, PAK3, DDX3X, RNASE6, DYRK1A, CD1E, KLHL7, SLC25A1, PTDSS1, HMGCS1, KY, ARHGAP12, FANCM, PABPN1, REN, PSMA1, HOXD13, SLIT2, FGFR3, SDHC, SYN2, PTPRN, VEGFA, FAT4, TPD52L1, FGD3, ABCB11, AUH, RPSA, SLC30A3, ANTXR1, SNRPN, VPS33B, SUMF1, PIGW, HIF1A, HPN, POFUT3, TAF1, ATP1B1, APH1A, RBL1, CUL3, TBC1D24, GCH1, PKD2, IQSEC2, POLD1, EPX, NUP107, STRN4, CALM2, ANAPC2, APOA1, TBK1, MRPL42, NDUFB11, GPR15LG, PREX1, RNF135, CD74, STMN1, PRPF18, NEBL, LPL, PBX1, CTRB2, UBE2Z, PUM1, TP53RK, SDHA, MTMR10, ABCC1, NODAL, HTR2A, LMAN1, PRDX2, GDPD2, HLA-DPA1, PSMD10, KIF5A, SLA2, PPP2R1A, PROKR2, CTDP1, PPARG, MECR, CENPF, ARX, PRKCSH, AACS, TRIM8, DDC, TGFBR2, EMG1, KCNJ15, NCK2, STAC, CBS, RPL38, UBC, RTTN, ATP10A, DDX6, LAMB2, CCL2, HADHA, FKBP14, MAP3K1, GNPTAB, RPS7, LRP1, TRPC1, RGN, HYAL3, HLA-DRB1, CDKN1B, OR4K1, DYRK1B, PIK3CA, SLC30A5, PRKCH, MAFG, TRPC7, FOXP3, PTCHD3, ELMO2, HEXA, KCNS1, NSD1, SPG7, ARL3, LCK, UTRN, AP1M1, TPRKB, ERCC8, NPPA, PSEN1, FLNB, SSRP1, TRA2A, PLD2, NBEAL2, WDR18, HLA-E, MYH6, PAK1, CD247, PYCR1, EXOC7, LZTR1, DNAJB13, MAP2K1, SMARCC2, TRIM7, RAB23, XRCC3, YWHAE, KNTC1, JAK1, RPL26, PITX2, OR1F1, SPINT1, EDN1, CASK, PACS1, TRAPPC2, FZD7, NUCB1, PHYH, CRYBA4, NOL3, RBPJ, DNAJA3, EHD3, PSMD11, GFRA1, CIC, CTBP1, LMNB1, DGKE, SAA1, DLX4, PEPD, ANXA1, TIMP4, BNC1, RNF14, SEMA3E, ACP5, AMIGO1, NLGN2, ATP7A, PKD1, LIMS1, LTC4S, DNAH5, IQSEC1, MIF, CNKSR2, WDR81, TP53, CDK5R1, POM121, UQCRB, TUBB3, SLC35D1, PIGN, PRKCD, KRTAP21-2, OCRL, NDUFA10, BBS1, SOX4, PTPRM, TRMT1, PLSCR1, ENPP3, CACNG8, SLC7A3, SEC23B, JMJD1C, PEX19, PIGH, SDCBP, SH3KBP1, ZNF408, PTN, PCDHB14, DYNC2LI1, RAD21, WNT10A, KPTN, PNPT1, IFNAR1, B2M, SHQ1, TFAP2A, SCTR, IL23A, RPGR, GPRC5B, RMI1, MCOLN3, PNPLA2, KIAA0319, ACTN2, TLR9, RELN, BBS2, PDGFRB, RYK, KLF10, MKS1, MUC1, ARSB, KPNB1, PALS1, TSC2, TNKS, MAP4K2, RYR2, PDHX, LSR, NIN, VAPA, STAT1, NUBP1, RFC1, NDEL1, TNFSF13, ITGA6, CYB5A, WNT3, CTR9, SCN7A, C6, KLF4, BCL10, DLL1, NDUFC2, OPRM1, P2RY1, CDH22, POLR1A, APOBEC3B, PRDX1, PPP1CB, TRPV3, TWIST1, PPP5C, RPS24, POLB, PRTN3, TRAF6, IRAK1, KIT, SNX4, THBS4, ATP2A2, IFI16, PRG4, PRKCZ, RAC2, PTGFR, SEMA5A, CRNKL1, DET1, MTMR14, SIL1, DOCK6, HSPD1, FANCA, HNMT, CAT, MCL1, PARP9, RNF128, SRC, INS, ATP7B, SLC6A7, ITGB3, HCCS, COG1, CDK5RAP3, SLC12A4, RAB3GAP1, EIF2B1, HSPA1B, IL12RB1, NCF1, TCF7L2, FGF3, RAI1, TBX6, BCL6, NOG, ST3GAL3, GRM2, CBR4, PARD6A, ZMAT5, ITGA2, MED12, JARID2, IFT52, CBLB, IREB2, IMPACT, RNF43, STC1, ABCE1, SLC39A13, LIPT1, TNFRSF14, POLG, CREB1, TRIM68, SMN1, HFE, TPM1, BRCA2, IL27RA, HYAL2, KCND3, OPRD1, IFNG, PSMD8, PITX1, CDC42, SLC37A4, GLB1, SPOCK2, RANBP2, NPAT, POLR2A, LRP5, ALKBH8, MAPRE2, TRPV4, PRKX, GOSR2, PTPN1, STAMBP, ZNF335, SCN10A, CEACAM6, PITPNM1, PELI1, ASH1L, DOCK7, KCNA1, ARRB2, CLN6, OR1A1, P2RX5, ALS2, JAK2, WEE1, FBXO31, VPS13B, HBB, ZIC2, CHAC1, RHOT1, USP36, SREBF1, PHF2, MYO9A, SNCA, PFN1, KRT16, TFE3, CORO1B, AIFM1, ZNF644, B3GAT3, RHOG, AP1S1, CREBBP, ARRDC5, NOM1, JUP, RHOC, APH1B, P2RX1, CXCL10, PIK3R2, C5, TNFRSF19, SON, KIF25, SMAD7, PRKACG, QTRT1, PRDX6, BOK, SMARCD3, RIOK2, FTL, CDCA7, CLDN1, GTF2A1, RANGAP1, PRKDC, TTK, ENPP1, DPM3, GNB5, PANK2, BACH2, SHH, CCL19, TCIRG1, PLXNA1, SLC26A2, SLC44A2, PRKAR1A, SPP1, NEXN, SH3GL2, PFN2, LRSAM1, XKR8, PDK4, MICB, ANGEL2, IK, SHC1, BRIP1, MYB, TTC8, ATP2B1, CCR1

Column: 12920_2022_1306_MOESM3_ESM.xlsx-GO_gene_sets_used_in_the_GSEA-Unnamed_164
Caption: Additional file 3. GO and KEGG gene sets used in the GSEA
Genes (799): EP300, NDUFV2, SH3PXD2B, SMAD4, SFTPB, USP9X, CTNNB1, NDUFB8, DNAJC6, STAG1, PML, IL12A, PRKAA1, STX16, CEP57, IRF8, CCL5, HSD17B12, SRI, NUSAP1, MLH1, MBTPS2, FRMPD4, AMACR, RRAS, CDKL5, NPEPPS, CDH1, PKD1, OVOL2, RPS26, OPRD1, FASTKD4, MBTPS1, PTEN, TRAIP, KL, SEMA4C, BBS2, CHMP4C, PPP1R15B, DHX37, PRNP, SLC39A4, ROBO3, NT5C2, SYT8, POP1, SYNJ1, KLF7, MEOX1, CDC42, CNOT1, ABCC6, ARHGAP21, TOMM40L, SNIP1, OR2T35, KIF13A, PCCB, LY6G6D, HTR2C, RANBP1, NEU1, STYXL1, DYNC2LI1, MAP2K4, ASNS, CTDP1, WNT7A, LAMA5, CAB39, SOCS5, SHC1, VPS35, MAP2K6, ZYG11B, WRN, LYAR, MEIS2, RAB1A, FZD9, TAF6, BBS1, TRPC4, RPS25, TESK1, MRPL13, MFN2, KCNB1, RHOA, CCDC8, WDR35, LRP5, SMARCAL1, KLC2, DAP3, CREB3L2, GPX1, CCL7, ENY2, TP53BP1, FANCF, KCND3, GMNN, MDM2, NUMBL, RBL2, ATF3, CD247, HACE1, CXCL14, HES5, CRELD1, PSMD12, FLAD1, SMARCB1, CLSTN2, TLX2, PTDSS1, PLD1, IK, ID3, SLC22A11, VIP, ACADM, PTPRN2, PRRT2, NOL3, PDPK1, DUSP23, TGFB1, SYP, SORL1, UNG, RET, NPHS2, DDI1, POLR3GL, SENP7, SDHB, SELP, CWF19L1, BCR, RAI1, PRMT7, LIN7B, P2RX4, BBS7, SNAP25, AXL, CD79A, IMPA1, NFKB1, PLTP, MYF5, MCCC2, CD244, TAF10, ATCAY, TLR3, B3GALT6, PPP2R1A, KMO, RPL14, ANXA8, TRIM52, PTPRN, WNT2, HADHA, ARF6, ROCK1, SDHC, DGKD, KCNS2, OPLAH, MYOCD, SRCAP, CCL28, RPS27, SEMA5A, ACTN1, MAD2L1, DAZAP2, LTF, PRKCZ, MAP1B, MAX, SLC12A6, OPA1, RAD21, ARID1B, ALMS1, RHOG, P4HB, FGF3, DONSON, ANXA1, TRIM68, NPM1, MDH2, GLUD2, HEXB, NBL1, SRC, IKBKG, DCLRE1A, NUP54, ERCC4, POU2AF1, ERCC2, TIE1, STK11, CDC25A, SCARB2, PLEKHJ1, KHSRP, HK2, CALM3, ATP13A1, PRKCD, AP3D1, BTK, BMP2, OR8J3, KCNJ16, NUMB, IRGM, MTMR2, SNCA, RUNX2, NPY2R, MYO1B, CD36, SLC25A19, OMD, MYO1G, BCL10, FANCL, PLP1, SAFB, XPNPEP3, UBE2N, IFT20, RNASEH2A, TYROBP, PDK1, PKP1, LMNA, STXBP3, MPG, SLC39A13, BCL11A, CEP164, SMAD3, PSMB1, TBX3, PEX5, UBA52, ITGB3, MAP1A, MBD5, ADAR, TCF15, PMAIP1, TNFRSF1A, RSAD2, BCORL1, PPP3CB, SCN9A, GDF5, MSH2, SCNN1A, CD40LG, BCOR, KIF11, GTF2IRD1, USP28, LAG3, BRD4, PIK3R1, PSEN1, PSMD11, CD74, PPP6C, DDC, CCL3, LAMA2, CRIPT, GMFG, FBXW11, TOX, MUC2, SEMA6A, PRKCE, FLNB, ACAT1, PAX1, PKHD1, ATP1A1, ACTL6B, DYSF, NR0B1, OR1G1, KLHL7, PKLR, ICAM1, RHOB, SETD1A, SBDS, PROS1, SEH1L, NEK1, LPIN1, WARS2, PLK1, FANCB, ATP2B1, OTUD6B, EXT2, SEMA3E, CDC6, LEP, ATXN1, ANTXR1, GUCA1B, DCHS1, CXCL1, OGT, STXBP1, HLA-DRB1, APOA1, RAC3, PDHB, FOXE3, PSMB10, TUBB6, TBL1XR1, AIFM1, RB1, LAS1L, GBA1, ITGAM, ZNF16, NRAS, YWHAE, LDB2, ARHGAP4, PHPT1, P2RX7, TRAF6, SNN, TFDP3, LTBP3, METTL5, ATXN3, FGFRL1, ST8SIA1, TMEM67, STAT2, FSCN1, ITGB4, STC1, PPP3CA, IFNG, IMMP2L, FIS1, KRT18, CASP10, APTX, NCAPG2, NANOS3, ARHGEF6, PPARD, SPTBN2, SP3, GNMT, SLC17A7, CACNG6, PLXNA2, TGFBR2, RRM2B, CDKN2A, PLCB2, TNFSF9, SLA, ST3GAL5, SKI, POLG, HCFC1, NUCB2, SPHK1, EHD2, PCDHB13, MRPL23, RELA, SPAG4, GBE1, TSC1, SLC35D1, NPBWR2, IL1B, USH2A, SHH, SDC1, PCOLCE, PINK1, LCP1, GFRA2, CHD7, BMPR1A, COG4, PRKCI, F11R, FLNA, GABRB3, HLA-F, GPI, SLC23A2, PIK3CD, LMOD3, APP, CTNNBL1, CYFIP2, COL1A2, MOV10, PTGER3, PEX11B, CLN6, DGKZ, LYZ, VPS25, HPS4, PEX16, PTPRQ, MAPK1, PSMA2, SCOC, MEN1, PDHA1, TAP2, NDUFB11, RPL31, SLC39A8, SLIT2, TGFBR1, DYNLT1, SLC4A5, ARL2, DNAJB13, AFF2, PDE6G, ITGA6, RBPJ, NDP, STAT3, PIF1, CDK5RAP3, PPP2CA, ZBTB7A, ATP6V0A2, PTGIR, APEH, MRPS22, WDR45, VAMP3, NEUROD2, PIGN, RPL10, FREM2, ENPP1, PSMB6, WNT3, BAD, C1QBP, CUL2, PINX1, WDR36, COL11A2, ZSWIM6, POLR3A, SEMA3C, RRAS2, KCNMB1, EFEMP2, TBC1D24, USP14, SESTD1, REG4, ILKAP, MEF2C, NUP188, SLC35A2, WAS, EHD3, IL4, KPNA2, PREPL, SLC30A4, TTC7A, GHRL, PTK2, MYH9, NCK2, GPR35, TRIM24, UNC93B1, VCAM1, CREB3L1, RBM28, FIGN, MR1, PTPN2, MKS1, BGN, CDT1, MED12, ELN, SMO, LYN, NDUFA3, PERP, NAT10, RNF170, FOSL1, SMG7, ISL1, BAP1, SLC22A4, PRKCA, IL10, SERPINB9, FLII, SERPINB5, MRPS15, ATP1B2, STEEP1, PLAUR, CD3E, GUF1, FAM3A, MMAA, B4GALT7, EEF2K, DUSP16, DMRTA2, FIP1L1, SCO2, HIRA, C3, FAS, PDGFRB, MTMR4, ATP2C1, INS, TFDP1, TERT, RFC2, HMGB1, SERAC1, PHF21A, NOS1, HMGA2, MRPL49, ATP7A, NGFR, PTGDS, POLA1, OR2C1, LRP1, NR1H4, C8G, CAMK2N1, GRM2, BRCA1, TIAM1, DDX3X, MRAP, BRCA2, WDR1, TOP2A, ZNF75A, POLB, GNA11, SPIRE2, STK3, ME1, CAV3, PAWR, MAN2B1, ANKH, TRAF1, AHR, KLF13, GEMIN4, SNAP29, GNS, SIM1, STX7, NDEL1, HBB, GK, LRP12, ATN1, MEF2A, MICB, CCNC, AIRE, GTF2E2, HESX1, CLIC2, DDX6, RPS3, ATAD1, ALG12, PRKACB, KLHL15, MAGEL2, ZMYND15, NSUN2, THRA, PIP5K1B, NPR2, WDR48, KIF9, AMIGO1, DGCR2, NONO, SUPT7L, TAF1, SLC25A24, FZR1, PIGV, ACVR1, BNIP3, PTPN6, OR2A2, IRAK2, HNF4A, SPP1, PIGC, LARP7, SLC6A9, PIK3CA, SLC6A8, ITGB2, NPHP1, GAD1, LAMA3, PRKCH, LPIN2, OPRM1, CHST12, PRKDC, MT1G, TRIP11, RNASE1, CARD9, OBSL1, MAPK8, HPD, IL2RG, KIF2B, PNPT1, RNASEL, APC, INPP5D, COL7A1, ZNF395, PMM2, LRPPRC, SLC26A6, VPS13B, PUM1, MYH7, GNB5, C6, IGFBP6, HBA1, BUB1, RGS2, MTA2, HLA-DRB3, GALT, AJAP1, ANKRD27, BIRC5, RAPSN, TUBA1A, OR1J2, TRH, CXCL12, PXK, IGF2R, JUP, PPOX, ACE2, GCDH, USP36, GTF2A2, TOP1, FOXC1, DHX34, GALNT4, TXN, PTPN11, WNT10B, CXCL6, POLR2B, JAK2, CDKL3, ALPK1, SH3PXD2A, TP53, FRMD4A, WT1, TNFSF12, TNNT3, PAK3, SETX, KIT, SNX14, RERE, PSMD9, LEF1, CD86, UQCRC1, NPPA, MMP2, MADD, UBE3A, SLC25A20, IL6, CACNA2D2, CACNA1B, BCS1L, CCKAR, CAV1, SLC9A7, S100A9, TGFBR3, AQP1, AGTPBP1, TFR2, DPY19L4, LEPR, HLA-DPA1, SLC13A1, TCF4, MAPKAPK2, MTMR9, KIF5B, PLCB1, FKRP, SLC4A1, RTEL1, MTNR1B, ZFP36L1, PIGY, CCND1, CARD11, ABCA1, NOS3, FZD6, MORC2, SAMD1, GBA2, SEC24D, CD80, SPTAN1, GTF2B, PNPLA2, MYOC, COG1, HTR1A, PIK3R5, CDC42BPA, VPS54, ARID1A, PFN4, NFIX, ITSN2, GSK3A, PSMB9, IL7R, RAB18, TMSB4X, GNAS, RNF113A, PYCR1, RIPK2, WDR26, TRAF2, EXTL3, GLI3, WDFY3, PITX2, CSPP1, PORCN
